Paper: PMC8571152
Gene lists read by software from the paper's tables and supplementary files (Rummagene). Names were converted to human gene symbols, whatever the organism studied; row order is not kept.

Column: 345_2021_3788_MOESM1_ESM.xlsx-Tabelle2-Table_S2_Reference_Sequences_Nanostring_analysis_for_RNA_subtyping; 345_2021_3788_MOESM1_ESM.xlsx-Tabelle2-Unnamed_6
Caption: Supplementary file1 (XLSX 16 KB)
Genes (22): ACTG2 CD44 CDH1 CDH3 CNN1 CYP2J2 ERBB2 ERBB3 FGFR3 GATA3 HPRT1 KRT20 KRT5 KRT6B KRT6C KRT7 MFAP4 MYH11 SDHA SNAI2 VIM ZEB2
